Paper: PMC3537685
Gene lists read by software from the paper's tables and supplementary files (Rummagene). Names were converted to human gene symbols, whatever the organism studied; row order is not kept.

Column: 1297-9716-43-75.nxml--Gene
Caption: the RNeasy mini kit (Qiagen, Venlo, The Netherlands) according to the manufacturer’s guidelines. RNA (**1**)  List of genes and sequences of the primers used for RT-PCR gene expression analysisHPRTantisensePPIAH2afzIL-1βIL-2IL-4IL-5IL-6IFN-γIL-10IL-12bIL-17TNF-αMIP-2
Genes (8): HPRT1 IL10 IL17A IL2 IL4 IL5 IL6 PPIA
